Paper: PMC13610273
Gene lists read by software from the paper's tables and supplementary files (Rummagene). Names were converted to human gene symbols, whatever the organism studied; row order is not kept.

Column: v1.xml-Table_4-Formulations
Genes (7): ATP5PF, F2, F3, F5, F7, F8, F9
